Source: Rummagene, which extracts columns of genes from supplementary tables. Genes are given as human symbols even where the study used another organism, and not in the table's order.

Genes (5): CYP2R1, IL33R, CYP24A1, IL10, CD86
Column: 1465-9921-10-98.nxml--Unnamed_0
Caption: in the SLSJ study were genotyped in the CAPPS, SAGE and BHS studies. Table **3**  Single SNP association results for asthma and atopy in the replication samplesGenesIL10IL1RL1CD86CYP2R1CYP24A1

Paper: PMC2779188
